Paper: PMC12869226 (part 2 of 3)
Gene lists read by software from the paper's tables and supplementary files (Rummagene). Names were converted to human gene symbols, whatever the organism studied; row order is not kept.

Column: mmc5.xlsx-Table_S3G-Unnamed_1
Genes (1543): A1BG, A2M, AAK1, ABCA2, ABHD14A, ABHD14B, ABI3BP, ACACA, ACAN, ACE, ACHE, ACTA1, ACTN4, ACVR1B, ACYP1, ACYP2, ADA2, ADAM10, ADAM11, ADAM22, ADAM23, ADAM28, ADAM9, ADAMDEC1, ADAMTS1, ADAMTS2, ADAMTS3, ADAMTS4, ADAMTS8, ADAMTSL2, ADAMTSL3, ADCYAP1, ADCYAP1R1, ADGRB1, ADGRB2, ADGRB3, ADGRL1, ADGRL3, ADH1B, ADH1C, ADI1, ADIPOQ, ADM, AEBP1, AFM, AGA, AGRN, AGT, AHNAK, AHSG, AJAP1, AK1, AKAP12, AKR1A1, AKR1B1, ALB, ALCAM, ALDH1A1, ALDH9A1, ALDOB, ALDOC, AMBP, AMPH, AMY1A, ANG, ANGPTL2, ANGPTL4, ANKRD30A, ANPEP, ANTXR1, ANXA2, ANXA5, AOC3, AP1B1, AP2B1, APCS, APLP1, APLP2, APMAP, APOA1, APOA2, APOA4, APOB, APOC1, APOC2, APOD, APOE, APOF, APOH, APOL1, APOM, APP, AQP4, ARF3, ARHGDIA, ARHGDIB, ARHGEF18, ARMH4, ARSA, ART3, ASAH1, ASPH, ASS1, ATF6B, ATOX1, ATP1A1, ATP1A2, ATP1A3, ATP1B1, ATP1B2, ATP5F1A, ATP5F1B, ATP6AP1, ATP6AP2, ATRNL1, AVP, AXL, AZGP1, B2M, B3GALNT1, B3GAT1, B3GAT3, B3GNT2, B3GNT9, B4GALNT1, B4GALNT4, B4GALT1, B4GAT1, BACE1, BAMBI, BASP1, BCAM, BCAN, BGN, BKGD, BLMH, BMP6, BMPR2, BNC2, BOC, BPNT2, BSG, BST1, BST2, BTD, BTN2A1, C11orf87, C16orf89, C1GALT1C1, C1QA, C1QB, C1QC, C1QL1, C1QL3, C1QTNF1, C1QTNF3, C1QTNF4, C1QTNF5, C1R, C1S, C1orf56, C2, C3, C4A, C4B, C4BPA, C4BPB, C5, C5orf15, C6, C7, C8A, C8B, C8G, C9, CA11, CA14, CA3, CA4, CACHD1, CACNA2D1, CACNA2D2, CACNA2D3, CADM1, CADM2, CADM3, CADM4, CALB1, CALB2, CALCA, CALCOCO2, CALM3, CALML5, CALR, CALY, CAMK2A, CAMK2B, CAMK2D, CAMKV, CANT1, CANX, CAPG, CAPN1, CAPS, CAPZA1, CARD11, CARTPT, CASP14, CBLL2, CBLN1, CBLN2, CBLN3, CBLN4, CBR1, CCDC40, CCER2, CCK, CCL14, CCL2, CCN2, CCN3, CCN5, CD109, CD14, CD163, CD177, CD200, CD209, CD248, CD27, CD302, CD320, CD44, CD46, CD48, CD55, CD58, CD59, CD5L, CD74, CD81, CD82, CD84, CD9, CD93, CD99, CD99L2, CDH1, CDH10, CDH11, CDH12, CDH13, CDH15, CDH18, CDH2, CDH20, CDH22, CDH4, CDH6, CDH7, CDH8, CDH9, CEL, CELA3A, CELSR2, CEMIP, CFB, CFD, CFH, CFHR1, CFHR2, CFHR3, CFHR4, CFI, CFL2, CFP, CGREF1, CHAD, CHCHD2, CHGA, CHGB, CHI3L1, CHI3L2, CHID1, CHIT1, CHL1, CHRD, CHRDL1, CHST10, CHST12, CHST15, CHST3, CHST7, CHST8, CHSY3, CKB, CKM, CLEC11A, CLEC3B, CLEC5A, CLEC7A, CLIC4, CLIC6, CLMP, CLN5, CLSTN1, CLSTN2, CLSTN3, CLUL1, CNDP1, CNP, CNTFR, CNTN1, CNTN2, CNTN3, CNTN4, CNTN5, CNTN6, CNTNAP2, CNTNAP4, CNTNAP5, COA3, COCH, COL12A1, COL14A1, COL15A1, COL16A1, COL18A1, COL1A1, COL1A2, COL21A1, COL28A1, COL3A1, COL4A1, COL4A2, COL5A1, COL5A2, COL6A1, COL6A2, COL6A3, COLEC10, COLEC12, COMP, CORO1A, COTL1, COX16, COX17, CP, CPA4, CPB1, CPB2, CPD, CPE, CPM, CPN1, CPN2, CPQ, CPS1, CPVL, CPXM2, CRB2, CRELD1, CRELD2, CRHBP, CRIM1, CRIP1, CRISP3, CRISPLD1, CRP, CRTAC1, CRTAP, CRYAB, CSF1, CSF1R, CSF2RA, CSPG4, CSPG5, CSRP1, CST6, CSTA, CSTB, CTBS, CTHRC1, CTSA, CTSB, CTSC, CTSD, CTSF, CTSH, CTSL, CTSO, CTSS, CTSZ, CUTA, CX3CL1, CXADR, CXCL10, CXCL12, CXCL16, CYCS, CYRIB, CYSTM1, CYTL1, CZIB, DAG1, DBH, DBI, DCC, DCD, DCHS1, DCN, DDAH1, DDAH2, DDB1, DDR1, DDRGK1, DEFA1, DGCR2, DIPK1C, DIPK2B, DISP2, DISP3, DKK3, DLD, DLK2, DLST, DNA2, DNAJB2, DNAJC3, DNASE2, DNER, DNM1, DPEP2, DPP10, DPP3, DPP6, DPP7, DPYSL2, DRAXIN, DSC1, DSC2, DSC3, DSG1, DSG2, DSTN, DTD1, DYNLL2, DZIP3, ECE1, ECM2, ECRG4, EDA2R, EDN3, EDNRB, EEF1A2, EEF1G, EFCAB14, EFEMP1, EFEMP2, EFNA1, EFNA3, EFNA5, EFNB1, EFNB2, EFNB3, EGFR, EHBP1L1, EIF2AK3, EMILIN1, EMILIN2, ENDOD1, ENG, ENO1, ENO2, ENOPH1, ENPP2, ENPP4, ENPP5, ENPP6, ENTPD1, ENTPD6, EPB41L2, EPDR1, EPHA10, EPHA4, EPHA5, EPHA7, EPHB2, EPHB6, ERAP1, ERAP2, ERBB4, ERLIN2, ERP44, ESAM, ESD, ESM1, EVI2A, EXT1, EXTL2, EZR, F10, F12, F13B, F3, F5, F9, FABP1, FABP3, FABP5, FABP7, FAH, FAIM2, FAM114A2, FAM171B, FAM174A, FAM177A1, FAM20B, FAM20C, FAM241B, FAM3A, FAM3C, FAT1, FAT2, FBLN1, FBLN2, FBLN5, FBLN7, FBN1, FBXO2, FCGBP, FCGR2A, FCGR3A, FCGRT, FCN3, FETUB, FGF17, FGFR1, FGFR2, FGFR3, FGL2, FHL1, FILIP1L, FJX1, FKBP1A, FKBP2, FKRP, FLNB, FLNC, FLRT1, FLRT2, FLT4, FMOD, FN1, FOLR1, FOLR2, FRMPD1, FRRS1L, FRZB, FSCN1, FSTL1, FSTL3, FSTL4, FSTL5, FTH1, FTL, FUCA1, FUCA2, FXYD1, FXYD6, FZD1, FZD2, FZD6, FZD8, GAA, GABARAP, GABARAPL2, GAL3ST4, GALNS, GALNT1, GALNT10, GALNT11, GALNT13, GALNT15, GALNT16, GALNT17, GALNT18, GALNT2, GALNT5, GALNT6, GALNT7, GANAB, GAP43, GAS6, GASK1A, GASK1B, GBA1, GC, GCC2, GCSH, GDA, GDF11, GDI1, GDI2, GFAP, GFRA1, GFRA2, GFRA3, GGCT, GGH, GGT5, GGT7, GLDN, GLG1, GLO1, GLOD4, GLRX, GM2A, GMFB, GMFG, GNAI2, GNAS, GNPDA1, GNPTG, GNS, GOLIM4, GOLM1, GOLM2, GOT1, GOT2, GPC1, GPC4, GPI, GPM6A, GPNMB, GPR158, GPR180, GPR37, GPR37L1, GPX3, GRB2, GRIA2, GRIA4, GRN, GRP, GSR, GSS, GSTA1, GSTM2, GSTM3, GSTO1, GSTP1, GTF2IRD2, GUCA2A, H2BC21, H3-3A, H4C1, H6PD, HABP2, HAGH, HAPLN2, HAPLN4, HAVCR2, HBEGF, HBG1, HCRT, HDHD2, HEG1, HEPACAM, HEXA, HEXB, HGFAC, HHIP, HILPDA, HK1, HLA-A, HLA-B, HLA-C, HLA-DRA, HLA-E, HMCN1, HMGXB4, HP, HPRT1, HPX, HRG, HROB, HS6ST1, HS6ST2, HS6ST3, HSP90AA1, HSP90AB1, HSP90B1, HSPA13, HSPA1B, HSPA2, HSPA4, HSPA5, HSPB1, HTRA1, HYDIN, HYOU1, ICAM1, ICAM2, ICAM5, ICOSLG, IDH2, IDS, IDUA, IFI30, IFI6, IFNAR2, IFNGR1, IFNL1, IGF1, IGF2, IGF2R, IGFALS, IGFBP1, IGFBP2, IGFBP3, IGFBP4, IGFBP5, IGFBP6, IGFBP7, IGFBPL1, IGLON5, IGSF1, IGSF21, IGSF8, IL13RA1, IL18BP, IL1R2, IL1RAP, IL1RAPL1, IL6R, IL6ST, IMMT, IMPA1, IMPDH2, INAFM1, INHBB, ISLR, ISLR2, ITFG1, ITGA1, ITGA7, ITGB1, ITGB2, ITGB4, ITGBL1, ITIH1, ITIH2, ITIH3, ITIH4, ITIH5, ITM2B, ITM2C, JAG1, JAM2, JAM3, JAML, JCHAIN, JPT1, JUP, KCTD12, KIAA0319, KIAA0319L, KIAA1549L, KIT, KITLG, KLK11, KLK3, KLK6, KLK7, KLKB1, KRT1, KRT10, KRT13, KRT14, KRT16, KRT17, KRT2, KRT5, KRT6A, KRT6C, KRT74, KRT78, KRT85, KRT9, L1CAM, LAIR1, LAMA2, LAMA4, LAMA5, LAMB1, LAMB2, LAMC1, LAMC3, LAMP1, LAMP2, LAMP5, LAP3, LARGE1, LASP1, LAYN, LBP, LCAT, LCN1, LCN2, LCP1, LDHA, LDLR, LDLRAD3, LEAP2, LEKR1, LFNG, LGALS1, LGALS3, LGALS3BP, LGI1, LGI3, LGMN, LHPP, LILRB3, LILRB4, LINGO1, LIPA, LMAN1, LMAN2, LMNA, LNPEP, LOC102723407, LPA, LRG1, LRIG2, LRP1, LRP11, LRP1B, LRP8, LRRC4B, LRRN1, LRRTM2, LRTM2, LSAMP, LSP1, LSR, LTA4H, LTBP1, LTBP2, LTBP3, LTBP4, LUM, LUZP2, LY6H, LY75, LYNX1, LYPD6, LYPD6B, LYVE1, LYZ, MAG, MAMDC2, MAN1A2, MAN1B1, MAN1C1, MAN2A1, MAN2A2, MAN2B1, MAN2B2, MANBA, MANEAL, MANSC1, MAP1B, MAPK1, MAPRE1, MARCKS, MARCKSL1, MARCO, MAT2A, MATN2, MB, MBL2, MCAM, MCFD2, MDGA1, MDGA2, MDH1, MDH2, MDK, ME1, MEGF10, MEGF8, MEGF9, MELTF, MERTK, MESD, METRN, METRNL, MFAP2, MFAP4, MFGE8, MFRP, MGARP, MGAT1, MGAT2, MGAT5, MGP, MIA, MIA3, MIEN1, MIF, MILR1, MINPP1, MLEC, MMP14, MMP16, MMP17, MMP2, MMRN2, MOG, MOGS, MOXD1, MRC1, MRC2, MSLN, MSN, MST1, MSTN, MT1A, MT1E, MT1F, MT2A, MT3, MTPN, MXRA7, MXRA8, MYDGF, MYH7B, MYL1, MYOC, NAGA, NAGLU, NAXE, NBL1, NCAM1, NCAM2, NCAN, NCR3LG1, NCSTN, NDRG1, NDRG2, NDRG4, NDST1, NECTIN1, NECTIN2, NEDD8, NEFH, NEFL, NEFM, NEGR1, NELL1, NELL2, NENF, NEO1, NETO1, NEU1, NFASC, NGF, NGFR, NHERF1, NICOL1, NID1, NID2, NLGN1, NLGN2, NLGN3, NLGN4X, NME1, NME3, NOMO2, NOP56, NOTCH1, NOTCH2, NOTCH3, NPC1, NPC2, NPDC1, NPEPPS, NPHP4, NPPC, NPTN, NPTX1, NPTX2, NPTXR, NPY, NRCAM, NRG3, NRGN, NRN1, NRP1, NRP2, NRSN2, NRXN1, NRXN2, NRXN3, NSF, NSG1, NTM, NTNG1, NTRK2, NTRK3, NUCB1, NUCB2, NUDC, NUTF2, NXPH4, OAF, OBP2A, OBP2B, OBSCN, OGN, OLFM1, OLFM2, OLFML2A, OLFML2B, OLFML3, OMD, OMG, OPCML, ORM1, ORM2, OSCAR, OSMR, OXT, P4HB, PALM, PAM, PAPLN, PAPOLA, PAPPA2, PARK7, PATJ, PBXIP1, PCDH1, PCDH10, PCDH17, PCDH19, PCDH7, PCDH8, PCDH9, PCDHAC2, PCDHB16, PCDHGC3, PCDHGC4, PCDHGC5, PCMT1, PCOLCE, PCP4, PCSK1, PCSK1N, PCSK2, PCSK6, PCSK9, PCYOX1, PDCD1LG2, PDCD6IP, PDGFA, PDGFB, PDGFRB, PDIA3, PDIA4, PDIA6, PDYN, PEA15, PEBP1, PEBP4, PECAM1, PENK, PEPD, PGA4, PGAM1, PGD, PGLS, PGLYRP2, PGM1, PGRMC1, PHPT1, PI16, PIANP, PIBF1, PIGR, PIK3IP1, PILRA, PIP, PITHD1, PLA2G15, PLA2G1B, PLAUR, PLBD2, PLD3, PLD4, PLEKHB1, PLG, PLOD1, PLOD2, PLOD3, PLS3, PLTP, PLXDC1, PLXDC2, PLXNA1, PLXNB1, PLXNB2, PLXNB3, PLXNC1, PLXND1, PNOC, PODXL, PODXL2, POFUT4, POMC, POMGNT1, PON1, POSTN, PPIA, PPIB, PPIC, PPM1N, PPP3CA, PPP3R1, PPP5C, PPT1, PRAP1, PRCP, PRDX1, PRDX3, PRDX5, PRELP, PRG4, PRKAR1A, PRKAR1B, PRKCSH, PRND, PRNP, PROCR, PROS1, PROX1, PROZ, PRR19, PRRG1, PRRT1, PRRT2, PRRT3, PRSS1, PRSS23, PRSS27, PSAP, PSAT1, PSMA5, PSMA6, PSMC6, PSME1, PTGDS, PTGES3, PTHLH, PTK7, PTMA, PTN, PTPRD, PTPRF, PTPRG, PTPRJ, PTPRK, PTPRM, PTPRN, PTPRN2, PTPRR, PTPRS, PTPRZ1, PVALB, PVR, PXDN, PZP, QDPR, QPCT, QSOX1, QSOX2, RAB14, RAD23A, RAD23B, RAN, RARRES2, RBP3, RBP4, RCN1, RDX, RECK, REEP6, RELN, RELT, RGMA, RGMB, RGS10, RIDA, RNASE1, RNASE2, RNASE4, RNASE6, RNASET2, RNF13, RNF130, RNF149, RNF167, RNH1, ROBO1, ROBO2, ROBO4, RPL18, RPLP2, RPS2, RPS26, RPS5, RTN1, RTN4, RTN4R, RTN4RL1, RTN4RL2, RTTN, S100A11, S100A13, S100A4, S100A6, S100A7, S100A8, S100A9, SAA1, SAA4, SBSN, SBSPON, SCAMP1, SCAP, SCG2, SCG3, SCG5, SCN1B, SCN2B, SCN3B, SCN4B, SCRG1, SCRN1, SCUBE1, SCUBE2, SCUBE3, SDC1, SDC4, SDCBP, SDF4, SELENOM, SELENOP, SELL, SELPLG, SEMA3A, SEMA3B, SEMA3C, SEMA3G, SEMA4B, SEMA4C, SEMA4D, SEMA6A, SEMA6B, SEMA6D, SEMA7A, SERINC1, SERPINA1, SERPINA10, SERPINA3, SERPINA4, SERPINA6, SERPINA7, SERPINB1, SERPINB12, SERPINB3, SERPINB6, SERPINB9, SERPIND1, SERPINE1, SERPINE2, SERPINF1, SERPINF2, SERPING1, SERPINI1, SEZ6, SEZ6L, SEZ6L2, SF3A1, SFRP1, SFRP4, SGCE, SH3BGRL, SH3BGRL3, SHBG, SHISA5, SHISA6, SHISA7, SHISA8, SHISA9, SHROOM3, SIAE, SIGLEC14, SIL1, SIRPA, SKP1, SLC12A2, SLC12A5, SLC1A2, SLC24A2, SLC34A3, SLC38A10, SLC38A6, SLC39A10, SLC39A12, SLC3A2, SLC5A5, SLC6A1, SLC6A11, SLIT1, SLITRK1, SLITRK2, SLITRK4, SLITRK5, SLITRK6, SLPI, SMOC1, SMPDL3A, SMPDL3B, SNAP25, SNCB, SNCG, SNED1, SOD2, SOD3, SORCS1, SORCS2, SORCS3, SORL1, SORT1, SPARC, SPARCL1, SPINK1, SPINK5, SPINK6, SPINT1, SPINT2, SPOCK1, SPOCK2, SPOCK3, SPON1, SPON2, SPP1, SPRING1, SPRN, SPTAN1, SPTBN1, SQSTM1, SRGN, SSBP1, SSC5D, SST, ST13, ST3GAL6, ST6GAL2, ST8SIA3, ST8SIA5, STC1, STC2, STMN1, STMN3, STOML2, STOX1, STX12, STX1B, STX7, SULF2, SUMF2, SUMO2, SUMO3, SUN3, SUSD5, SV2C, SVIP, SYN1, SYT1, SYT2, SYT7, SZT2, TAC1, TAC3, TAFA1, TAFA2, TAFA5, TAGLN, TAGLN3, TALDO1, TAPBP, TAX1BP1, TBCA, TBCB, TCN2, TF, TFF3, TFRC, TGFB1, TGFB2, TGFBI, TGFBR1, TGFBR2, TGFBR3, TGM2, TGM3, TGOLN2, THBS2, THBS4, THSD4, THSD7A, THY1, TIE1, TIMP1, TIMP2, TIMP4, TINAGL1, TKT, TLL1, TMED3, TMED4, TMED7, TMEFF1, TMEFF2, TMEM108, TMEM132A, TMEM132B, TMEM132C, TMEM132D, TMEM132E, TMEM165, TMEM25, TMEM273, TMEM59, TMEM59L, TMX4, TNC, TNFRSF12A, TNFRSF14, TNFRSF1A, TNFRSF1B, TNFRSF21, TNR, TNXB, TOLLIP, TOM1L2, TPBG, TPM1, TPM2, TPM3, TPP1, TPPP3, TPT1, TRH, TRHDE, TRIM23, TTLL6, TTR, TWSG1, TXN, TXN2, TXNDC12, TXNDC17, TXNDC5, TXNRD1, TYRO3, UBA1, UBE2L3, UBE2NL, UBE2V2, UBL3, UBQLN2, UCHL1, UFC1, UFM1, ULBP2, UMOD, UNC5A, UNC5B, UNC5C, UNC5D, UQCC3, UQCC4, VAPA, VASN, VAT1L, VCAM1, VCAN, VEGFC, VGF, VIM, VIP, VIT, VLDLR, VMO1, VNN1, VSIG4, VSNL1, VSTM2A, VSTM2B, VTN, VWA1, VWC2, VWF, WARS1, WBP2, WDR19, WFDC1, WFDC12, WFDC2, WFDC3, WFIKKN2, WIF1, WSCD1, WSCD2, XXYLT1, XYLT1, XYLT2, YIPF3, YJEFN3, YWHAB, YWHAE, YWHAG, YWHAH, ZBTB17, ZFPL1, ZNF648, ZP2, ZSCAN18

Column: mmc5.xlsx-Table_S3J-Unnamed_1
Genes (1446): A1BG, A2M, AAK1, ABCA2, ABHD14A, ABHD14B, ABI3BP, ACACA, ACAN, ACE, ACHE, ACO2, ACTA1, ACVR1B, ACYP1, ACYP2, ADA2, ADAM10, ADAM11, ADAM15, ADAM22, ADAM28, ADAM9, ADAMDEC1, ADAMTS1, ADAMTS2, ADAMTS3, ADAMTS4, ADAMTS8, ADAMTSL1, ADAMTSL2, ADCYAP1R1, ADGRB1, ADGRB2, ADGRB3, ADGRL1, ADGRL3, ADIPOQ, ADIRF, ADM, AEBP1, AFM, AGA, AGRN, AGT, AHNAK, AHSG, AJAP1, AK1, ALB, ALCAM, ALDH1A1, ALDOC, ALPL, AMBP, AMPH, AMY1A, ANG, ANGPTL2, ANGPTL4, ANGPTL7, ANPEP, ANTXR1, ANXA2, ANXA5, ANXA6, AOC3, AP2B1, APCS, APLP1, APLP2, APMAP, APOA1, APOA2, APOA4, APOB, APOC1, APOC2, APOD, APOE, APOF, APOH, APOL1, APOM, APP, AQP4, ARG1, ARHGDIA, ARHGDIB, ARHGEF18, ARMH4, ARSA, ARSG, ART3, ASAH1, ASL, ASPH, ASTN1, ATF6B, ATOX1, ATP1A1, ATP1A2, ATP1A3, ATP1B1, ATP1B2, ATP2B4, ATP6AP1, ATP6AP2, ATRNL1, AVP, AXL, AZGP1, B2M, B3GALNT1, B3GAT1, B3GAT3, B3GNT2, B3GNT9, B4GALNT1, B4GALNT4, B4GALT1, B4GAT1, BACE1, BAMBI, BASP1, BCAM, BCAN, BGN, BKGD, BLMH, BMP6, BMPR2, BNC2, BPNT2, BSG, BST1, BST2, BTD, BTN2A1, C16orf89, C1GALT1, C1GALT1C1, C1QA, C1QB, C1QC, C1QL1, C1QTNF1, C1QTNF3, C1QTNF4, C1QTNF5, C1R, C1S, C1orf56, C2, C3, C4A, C4B, C4BPA, C4BPB, C5, C5orf15, C6, C7, C8A, C8B, C8G, C9, CA11, CA14, CA3, CA4, CACHD1, CACNA2D1, CACNA2D2, CACNA2D3, CADM1, CADM2, CADM3, CADM4, CALB1, CALCA, CALM3, CALML5, CALR, CALY, CAMK2A, CAMK2B, CANT1, CANX, CAPS, CARD11, CARTPT, CASP14, CBLN1, CBLN3, CBLN4, CBR1, CCDC40, CCER2, CCK, CCL14, CCL2, CCN2, CCN3, CCN5, CD109, CD14, CD163, CD177, CD200, CD248, CD302, CD320, CD44, CD46, CD47, CD55, CD58, CD59, CD5L, CD74, CD81, CD82, CD83, CD84, CD9, CD93, CD99, CD99L2, CDH1, CDH10, CDH11, CDH12, CDH13, CDH15, CDH18, CDH19, CDH2, CDH20, CDH22, CDH4, CDH6, CDH7, CDH8, CDH9, CDKL1, CEL, CELA3A, CELSR2, CEMIP, CEND1, CFB, CFD, CFH, CFHR1, CFHR2, CFHR3, CFI, CFL2, CFP, CGREF1, CHAD, CHGA, CHGB, CHI3L1, CHI3L2, CHID1, CHL1, CHRD, CHRDL1, CHST1, CHST10, CHST12, CHST15, CHST3, CHST7, CHST8, CKB, CKM, CLEC11A, CLEC3B, CLEC5A, CLIC4, CLIC6, CLMP, CLN5, CLSTN1, CLSTN2, CLSTN3, CLUL1, CNDP1, CNP, CNTFR, CNTN1, CNTN2, CNTN3, CNTN4, CNTN5, CNTN6, CNTNAP2, CNTNAP4, CNTNAP5, COA3, COCH, COL12A1, COL14A1, COL15A1, COL16A1, COL18A1, COL1A1, COL1A2, COL21A1, COL28A1, COL3A1, COL4A1, COL4A2, COL5A1, COL6A1, COL6A2, COL6A3, COLEC12, COMP, CORO1A, COTL1, COX16, COX17, CP, CPA4, CPAMD8, CPB1, CPB2, CPD, CPE, CPM, CPN1, CPN2, CPPED1, CPQ, CPVL, CPXM1, CPXM2, CPZ, CRABP1, CRB2, CRELD1, CRELD2, CRHBP, CRIM1, CRIP1, CRISP3, CRP, CRTAC1, CRYAB, CSF1, CSF1R, CSPG4, CSPG5, CSRP1, CST6, CSTA, CSTB, CTBS, CTHRC1, CTSA, CTSB, CTSC, CTSD, CTSF, CTSH, CTSL, CTSO, CTSS, CTSZ, CUTA, CX3CL1, CXADR, CXCL16, CYCS, CYRIB, CYSTM1, CYTL1, DAG1, DBI, DCC, DCD, DCHS1, DCN, DDAH1, DDAH2, DDB1, DDR1, DDRGK1, DDT, DDX19B, DEFA1, DGCR2, DIPK1C, DIPK2B, DISP2, DISP3, DKK3, DLD, DLK2, DLST, DMKN, DNA2, DNAJB11, DNAJB2, DNAJC3, DNASE2, DNER, DPP10, DPP3, DPP6, DPP7, DPYSL2, DRAXIN, DSC1, DSC2, DSC3, DSG1, DSG2, DSTN, DTD1, DYNLL2, ECM2, ECRG4, EDA2R, EDN3, EEF1A2, EEF1G, EFCAB14, EFEMP1, EFEMP2, EFNA1, EFNA3, EFNA5, EFNB1, EFNB2, EFNB3, EGFL8, EGFLAM, EGFR, EHBP1L1, EIF3J, EIF4B, EMILIN2, EMILIN3, ENDOD1, ENG, ENO1, ENO2, ENPP2, ENPP4, ENPP6, ENSA, ENTPD6, EPB41L2, EPDR1, EPHA10, EPHA4, EPHA5, EPHA7, EPHB2, EPHB6, ERAP1, ERAP2, ERBB3, ERBB4, ERLIN2, ERP44, ESAM, ESM1, EVI2A, EXT1, EXT2, EXTL2, EZR, F10, F12, F13B, F5, F9, FABP3, FABP5, FABP7, FAIM2, FAM171B, FAM174A, FAM177A1, FAM20B, FAM20C, FAM3A, FAM3C, FAT1, FAT2, FBLN1, FBLN2, FBLN5, FBLN7, FBN1, FBN2, FBXO2, FCGBP, FCGR2A, FCGR3A, FCN3, FDPS, FETUB, FGF17, FGFR1, FGFR2, FGFR3, FGL2, FHL1, FIBIN, FJX1, FKBP1A, FKBP2, FKRP, FLG2, FLNC, FLRT1, FLRT2, FMOD, FN1, FOLR1, FOLR2, FREM2, FRMPD1, FRRS1L, FRZB, FSCN1, FSTL1, FSTL3, FSTL4, FSTL5, FTH1, FTL, FUCA1, FUCA2, FURIN, FXYD1, FZD2, FZD8, GAA, GABARAPL2, GAL3ST4, GALNT1, GALNT10, GALNT11, GALNT13, GALNT16, GALNT17, GALNT18, GALNT2, GALNT5, GALNT6, GALNT7, GANAB, GAP43, GAS1, GAS6, GASK1B, GBA1, GC, GCC2, GCSH, GDA, GDF10, GDF11, GDI1, GDI2, GFAP, GFRA2, GFRA3, GGCT, GGH, GGT7, GJA1, GKN1, GLA, GLDN, GLG1, GLO1, GLOD4, GLRX, GM2A, GMFB, GNAS, GNB1, GNPDA1, GNPTG, GNS, GOLIM4, GOLM1, GOLM2, GOT1, GOT2, GPC1, GPC4, GPI, GPM6A, GPNMB, GPR158, GPR180, GPR37, GPR37L1, GPX3, GRB2, GRIA4, GRID2, GRM2, GRN, GRP, GSR, GSS, GSTO1, GSTP1, GTF2IRD2, GUCA2A, H2BC21, H3-3A, HABP2, HAGH, HAPLN2, HAPLN4, HAVCR2, HBEGF, HCRT, HEG1, HEPACAM, HEXA, HEXB, HGF, HGFAC, HILPDA, HK1, HLA-A, HLA-B, HLA-C, HLA-DRA, HLA-DRB5, HLA-E, HMCN1, HNRNPA1L2, HP, HPRT1, HPX, HRG, HRNR, HROB, HS6ST1, HS6ST3, HSP90AA1, HSP90AB1, HSP90B1, HSPA13, HSPA1B, HSPA2, HSPA4, HSPA5, HSPB1, HTRA1, HYDIN, HYOU1, ICAM1, ICAM2, ICAM5, ICOSLG, IDS, IDUA, IFI30, IFNAR2, IFNGR1, IFNL1, IFT172, IGF1, IGF2, IGF2R, IGFALS, IGFBP2, IGFBP3, IGFBP4, IGFBP5, IGFBP6, IGFBP7, IGFBPL1, IGLON5, IGSF1, IGSF21, IGSF8, IL18BP, IL1R2, IL1RAP, IL1RAPL1, IL6R, IL6ST, IMMT, IMPA1, IMPDH2, INAFM1, INHBB, ISLR, ISLR2, ITGA1, ITGA7, ITGB1, ITGB2, ITGB4, ITGBL1, ITIH1, ITIH2, ITIH3, ITIH4, ITIH5, ITM2B, ITM2C, JAG1, JAG2, JAM2, JAM3, JCHAIN, JUP, KIAA0319, KIAA0319L, KIAA1549L, KIF5A, KIT, KITLG, KLK6, KLKB1, KRT1, KRT10, KRT14, KRT16, KRT17, KRT2, KRT5, KRT6A, KRT6B, KRT6C, KRT74, KRT77, KRT78, KRT80, KRT9, L1CAM, LAIR1, LAMA2, LAMA4, LAMA5, LAMB1, LAMB2, LAMC1, LAMC3, LAMP1, LAMP2, LAMP5, LARGE1, LASP1, LAYN, LBP, LCAT, LCN2, LCP1, LDHA, LDLR, LEAP2, LEKR1, LFNG, LGALS1, LGALS3, LGALS3BP, LGALS7, LGI1, LGI3, LGMN, LILRA1, LILRB3, LILRB4, LINGO1, LIPA, LMAN1, LMAN2, LNPEP, LPA, LPL, LRFN2, LRG1, LRIG1, LRP1, LRP11, LRP1B, LRP2, LRP8, LRRC4B, LRRN1, LRRTM2, LRTM2, LSAMP, LSP1, LSR, LTA4H, LTBP1, LTBP2, LTBP3, LTBP4, LUM, LUZP2, LY6H, LY75, LYNX1, LYPD6B, LYVE1, LYZ, MAG, MAMDC2, MAN1A2, MAN1B1, MAN1C1, MAN2A1, MAN2A2, MAN2B1, MAN2B2, MANBA, MANEAL, MANSC1, MAP1B, MARCKS, MARCKSL1, MARCO, MATN2, MATN3, MB, MBL2, MCAM, MCFD2, MDGA1, MDGA2, MDH1, MDH2, MDK, MEGF10, MEGF8, MEGF9, MELTF, MERTK, MESD, MET, METRNL, MFAP2, MFAP4, MFGE8, MFRP, MGAT1, MGAT2, MGAT3, MGP, MIA, MIA3, MIEN1, MIF, MILR1, MINPP1, MLEC, MMP17, MMP19, MMP2, MMP9, MMRN2, MOG, MOXD1, MPZ, MRC1, MRC2, MRPL35, MSLN, MSN, MST1, MSTN, MT1E, MT2A, MT3, MUCL1, MXRA7, MXRA8, MYDGF, MYH11, MYOC, NAGA, NAGLU, NAXE, NBL1, NCAM1, NCAM2, NCAN, NCMAP, NCSTN, NDRG1, NDRG2, NDRG4, NDST1, NECTIN1, NEFL, NEFM, NEGR1, NELL2, NENF, NEO1, NEU1, NFASC, NGF, NGFR, NHERF1, NICOL1, NID1, NID2, NLGN1, NLGN2, NOMO2, NOTCH1, NOTCH2, NOTCH2NLB, NOTCH3, NPC2, NPDC1, NPEPPS, NPPC, NPTN, NPTX1, NPTX2, NPTXR, NPY, NQO2, NRCAM, NRG3, NRGN, NRN1, NRP1, NRP2, NRSN2, NRXN1, NRXN2, NRXN3, NSF, NSG1, NTM, NTNG1, NTRK2, NTRK3, NUCB1, NUCB2, NUDC, NUDT5, NUTF2, NXPH1, NXPH4, OAF, OBP2A, OBSCN, OGN, OLFM1, OLFM2, OLFML2A, OLFML2B, OLFML3, OMD, OMG, OPCML, ORM1, ORM2, OSCAR, OSMR, OXT, P4HB, PALM, PAM, PAMR1, PAPLN, PAPOLA, PAPPA2, PARK7, PATJ, PBXIP1, PCDH1, PCDH10, PCDH17, PCDH19, PCDH20, PCDH7, PCDH8, PCDH9, PCDHAC2, PCDHB10, PCDHGB6, PCDHGC3, PCDHGC5, PCMT1, PCOLCE, PCOLCE2, PCP4, PCSK1, PCSK1N, PCSK2, PCSK6, PCSK9, PCYOX1, PDCD6IP, PDGFA, PDGFB, PDGFRB, PDIA3, PDIA4, PDIA6, PDYN, PEA15, PEBP1, PEBP4, PECAM1, PENK, PEPD, PGA4, PGAM1, PGD, PGLYRP2, PGM1, PGRMC1, PHB1, PHPT1, PI15, PI16, PIANP, PIBF1, PIGR, PIK3IP1, PILRA, PIP, PITHD1, PKP1, PLA2G15, PLAUR, PLBD2, PLD3, PLD4, PLEKHB1, PLG, PLOD1, PLOD2, PLOD3, PLS3, PLTP, PLXDC1, PLXDC2, PLXNA1, PLXNB1, PLXNB2, PLXNB3, PLXNC1, PLXND1, PMCH, PNOC, PODXL, PODXL2, POFUT4, POMC, POMGNT1, PON1, POSTN, PPIA, PPIB, PPIC, PPM1N, PPP5C, PPT1, PRAP1, PRCP, PRDX1, PRDX3, PRELP, PRG4, PRKAR1A, PRKCSH, PRNP, PROCR, PROS1, PROZ, PRR19, PRRG1, PRRT1, PRRT2, PRRT3, PRSS1, PRSS23, PSAP, PSAT1, PSMA5, PSMC6, PTGDS, PTGES3, PTK7, PTN, PTPRD, PTPRF, PTPRG, PTPRJ, PTPRK, PTPRM, PTPRN, PTPRN2, PTPRR, PTPRS, PTPRZ1, PVALB, PVR, PZP, QDPR, QPCT, QSOX1, QSOX2, RAB14, RAD23A, RAD23B, RANBP1, RARRES2, RBP1, RBP3, RBP4, RCN1, RECK, REEP6, RELN, RELT, RGMA, RGMB, RGS10, RIC3, RIDA, RNASE1, RNASE2, RNASE4, RNASE6, RNASET2, RNF13, RNF167, RNH1, ROBO1, ROBO2, ROBO4, RPS5, RTBDN, RTN1, RTN4, RTN4R, RTN4RL1, RTN4RL2, S100A11, S100A13, S100A4, S100A6, S100A7, S100A8, S100A9, SAA4, SBSN, SCAMP1, SCG2, SCG3, SCG5, SCN1B, SCN2B, SCN3B, SCN4B, SCRG1, SCRN1, SCUBE1, SCUBE2, SCUBE3, SDC1, SDC2, SDC4, SDF4, SELENOM, SELENOP, SELL, SEMA3A, SEMA3B, SEMA3F, SEMA3G, SEMA4B, SEMA4C, SEMA4D, SEMA6A, SEMA6B, SEMA6C, SEMA6D, SEMA7A, SEPTIN7, SERINC1, SERPINA1, SERPINA10, SERPINA3, SERPINA4, SERPINA6, SERPINA7, SERPINB1, SERPINB6, SERPINB9, SERPIND1, SERPINE2, SERPINF1, SERPINF2, SERPING1, SERPINI1, SEZ6, SEZ6L, SEZ6L2, SF3A1, SFRP4, SGCE, SH3BGRL, SH3BGRL3, SHBG, SHISA5, SHISA6, SHISA7, SHISA8, SHISA9, SHROOM3, SIAE, SIGLEC14, SIGLEC9, SIL1, SIRPA, SKP1, SLC12A2, SLC12A5, SLC1A2, SLC24A2, SLC34A3, SLC38A10, SLC38A6, SLC39A10, SLC39A12, SLC3A2, SLC5A5, SLC6A1, SLC6A11, SLIT1, SLIT2, SLIT3, SLITRK1, SLITRK2, SLITRK4, SLITRK5, SLPI, SMOC1, SMPDL3A, SMPDL3B, SNCG, SNED1, SOD2, SOD3, SORCS1, SORCS2, SORCS3, SORL1, SORT1, SPARC, SPARCL1, SPINK1, SPINK5, SPINT1, SPINT2, SPOCK1, SPOCK2, SPOCK3, SPON1, SPON2, SPP1, SPRING1, SPRN, SQSTM1, SRGN, SSC5D, SST, ST13, ST6GAL2, ST6GALNAC1, ST8SIA3, ST8SIA5, STC1, STC2, STMN1, STMN3, STOML2, STX12, STX1B, STX7, SUCO, SULF2, SUMF2, SUMO2, SUN3, SUSD5, SV2C, SVIP, SYCP2L, SYN1, SYT1, SYT11, SYT2, SYT7, SZT2, TAC1, TAC3, TAFA2, TAFA5, TAGLN, TAGLN3, TALDO1, TBCA, TCN2, TF, TFF3, TFPI, TFRC, TGFBI, TGFBR3, TGM2, TGM3, TGOLN2, THBS2, THBS4, THSD4, THSD7A, THY1, TIE1, TIMP1, TIMP2, TIMP4, TINAGL1, TKT, TMED3, TMED4, TMED7, TMEFF1, TMEFF2, TMEM108, TMEM132A, TMEM132B, TMEM132C, TMEM132D, TMEM165, TMEM245, TMEM59L, TNC, TNFRSF12A, TNFRSF14, TNFRSF1A, TNFRSF1B, TNFRSF21, TNN, TNR, TNXB, TOM1L2, TOMM22, TPBG, TPM1, TPM3, TPP1, TPPP3, TPT1, TRH, TRIM23, TTLL6, TTR, TWSG1, TXN, TXN2, TXNDC17, TXNDC5, TXNRD1, TYRO3, UBE2L3, UBE2NL, UBE2V2, UBL3, UBQLN2, UCHL1, UMOD, UNC5A, UNC5B, UNC5C, UNC5D, UPF1, UQCC3, UQCC4, UTP20, VAPA, VASN, VAT1L, VCAM1, VCAN, VEGFC, VGF, VIM, VIP, VIT, VLDLR, VMO1, VNN1, VSIG4, VSNL1, VSTM2A, VSTM2B, VTN, VWA1, VWA7, VWC2, VWF, WBP2, WDR19, WFDC1, WFDC12, WFDC2, WFDC3, WFIKKN2, WFS1, WIF1, WSCD1, WSCD2, XRN2, XXYLT1, XYLT1, YIPF3, YJEFN3, YWHAB, YWHAE, YWHAG, YWHAH, YWHAQ, ZBTB17, ZFPL1, ZP2, ZSCAN18
